Paper: PMC5666424
Gene lists read by software from the paper's tables and supplementary files (Rummagene). Names were converted to human gene symbols, whatever the organism studied; row order is not kept.

Column: marinedrugs-15-00316.nxml--Abbreviation
Caption: good selectivity of polyandrocarpamine A for DYRKs, and detected additional affinity for CSNK2A1/A2, CLK1/4 (**Table 2**)  Protein kinase selectivity of polyandrocarpamine A in a kinase interaction assay (DiscoveRx KinomeScan®). Polyandrocarpamine A was tested at 1 μM on a 442 kinases interaction panel. A semi-quantitative scoring of this primary screen was obtained. This score relates to a probability of a hit rather than strict affinity. Scores >10, between 1–10 and <1 indicate that the probability of being a false positive is <20%, <10%, <5%, respectively. The 11 best scores are presented. Full results are available in Supplementary Table S4DYRK1ACSNK2A1HIPK3PIM2RPS6KA4DYRK2DYRK1BCSNK2A2IRAK1CLK4CLK1
Genes (11): CLK1, CLK4, CSNK2A1, CSNK2A2, DYRK1A, DYRK1B, DYRK2, HIPK3, IRAK1, PIM2, RPS6KA4
